Paper: PMC10804745
Source: Rummagene, which extracts columns of genes from supplementary tables. Genes are given as human symbols even where the study used another organism, and not in the table's order.

Column: 13024_2023_Article_698.nxml-Table_1-NTR
Genes (25): IPO8 KPNA2 KPNB1 XPOT CSE1L XPO1 XPO5 TNPO3 TNPO2 IPO9 IPO7 KPNA1 IPO5 KPNA7 XPO4 IPO13 XPO7 TNPO1 IPO11 KPNA4 XPO6 KPNA3 IPO4 KPNA6 KPNA5
